Paper: PMC12898561
Source: Rummagene, which extracts columns of genes from supplementary tables. Genes are given as human symbols even where the study used another organism, and not in the table's order.

Column: ijms-27-01382.nxml-Table_2-Gene
Genes (46): ADSL, ALG13, CACNA1A, CACNA2D2, CDKL5, CHD2, DEPDC5, DNAJC5, DNM1, FOXG1, FRRS1L, GABRA1, GABRA2, GABRB2, GABRB3, GRIN1, GRIN2A, GRIN2B, GRIN2D, HDAC4, HNRNPU, IQSEC2, KCNA2, KCNQ2, KCNT1, MAGI1, MEF2C, MTOR, NRG2, PPP3CA, SCN10A, SCN1A, SCN2A, SCN8A, SHANK3, SLC25A39, SLC35A2, SLC6A1, STXBP1, SYN1, SYN2, TBC1D8, TSC1, TSC2, WDR45, WWOX
